Paper: PMC12394070
Source: Rummagene, which extracts columns of genes from supplementary tables. Genes are given as human symbols even where the study used another organism, and not in the table's order.

Column: 41589_2025_1886_MOESM3_ESM.xlsx-Suppl_Data_1-Unnamed_41; 41589_2025_1886_MOESM3_ESM.xlsx-Suppl_Data_1-Names_and_identifiers
Genes (844): NKRF DDX24 DEK ZNF326 SET KDELR1 THOC6 GRB2 DNAJC8 RPL27 SRSF9 MTPN RPS14 CISD1 MRPS27 WDR77 SF3B5 BAG4 EMD ELOF1 DNAJC7 EIF2A RABL6 LRPPRC SENP6 RPS16 DDX55 ZCCHC3 SPTAN1 LUC7L2 GNL3L UBAP2L RNPS1 LRRC47 NME1 NOLC1 SAP18 HNRNPF RTCB RPL6 EIF3M DCTPP1 BCLAF1 EEF1B2 RPL7A PFKFB3 PSMD2 CMSS1 THOC7 CHERP CHORDC1 CCT3 BRIX1 FXR1 ZC3H13 AIFM1 DUT RPUSD3 DNAAF2 DHX30 PSMD7 CCT8 GRB10 EIF3A MDK SETDB1 TOP1 NAA10 CBX3 RPS20 YTHDC1 BRCC3 PML IBA57 FAM120A HSPA5 MPHOSPH6 RPS7 UBE3C HSP90AB1 GSR TCF25 TUBA1C SFSWAP DDX1 RPL31 ATP5IF1 XPO1 SLC25A5 HIPK2 ENO1 AP3D1 SON TMPO RPL36AL U2AF2 AIMP2 ARL6IP4 RPS12 LIN28B GAR1 SLC25A11 EXOSC6 MRPS25 SRSF7 PARP1 RBM28 UBA2 EFTUD2 GPATCH1 NAT10 RPLP2 RPS3 THOC2 ACLY HNRNPUL1 TEX10 TSLIG3A KDELR2 RPL21 PPIL1 DHX8 RPL35A PRPF19 PRMT5 SMARCA5 MLF2 MYH9 CARS1 HACD3 HNRNPR BAG2 RPS17 PRPF4 APEX1 PRDX2 ZBTB33 STAU1 PSMD11 THOC1 SERBP1 SPINDOC LAGE3 KHSRP NUSAP1 HSPA2 STOML2 LBR SLTM MAP1B EIF4A3 DDX56 SART1 SEC61A1 RPL12 RSRC2 AGK PRPF40A PSMA4 ZNF638 ZFR EIF3D SUB1 DSC1 RPS15 CHTOP GLRX3 RBM14 RBM7 MRPS2 HNRNPM PHF6 EXOSC10 ZC3H11A IGF2BP1 XRN2 TIMMDC1 CANX SUMO3 DDX18 SSR2 PHF5A CDKN2AIP NOP56 RPS10 DNAJA2 PPIB PSMD3 SRP9 RPL13A CPOX BRD2 PRPF31 SATB2 RPL36 ZC3H18 MCTS1 NSUN2 SLC16A10 MRPL46 EIF3L AKAP8 CAPZB MSI2 CHCHD4 LSM6 IPO7 BAG5 AGL GLO1 LAS1L HNRNPDL EPRS1 SARNP RNF4 PSMD13 GEMIN4 SLU7 RFC3 FRG1 COXFA4 PRDX1 SMARCAD1 RPL28 BOLA2 PTGES3 NOSIP ATP5MK RBM39 RPL7 EEF1G CBS LRRC59 NHP2 RPS11 MOV10 RPS25 RAD54L2 EXOSC7 HMGN2 NUDC HMGA1 MORF4L2 EIF5B PRPF38A RBM10 SYNCRIP PDIA3 UPF1 USP25 EIF3F FAM32A POLRMT SLC3A2 SNRPA CMAS TM9SF3 DDX6 KARS1 EXOSC4 QPCTL ATF7IP DHX37 ZC3H14 PRMT1 SNRPD1 HSPD1 ATRX ALKBH5 MAZ STIP1 OAT NIFK SAMM50 PIMREG RPS9 LUC7L3 SCAMP3 RPS3A ZC3HAV1L CDC5L EWSR1 RPS28 NXF1 TFCP2 IGF2BP3 ZCCHC18 RBBP4 HNRNPH3 PHKB SNW1 RPL24 DYNC2I1 RBM22 CCT6A MYBBP1A PRPF3 PRP4K PELO PHB2 CSNK2B TMA16 POLR1F WDR43 DDX41 RBM6 SNRNP200 IK FMR1 TOMM22 PHGDH ZNF280B SF3B6 PPP1CC FARSA MRPS34 ATP5MF ZCCHC17 MTA2 YBX3 HNRNPUL2 RPS5 FAM76B RPL29 PIAS1 DHX15 SPNS1 RACK1 RPS24 CSRP2 CBX5 HNRNPA2B1 EIF3E PUF60 ESD MRPL40 WDR12 KIF2A DDX28 MTREX EIF3I CIRBP RPL8 EIF2S2 DNAJA1 DSTN PIP CCT7 VIM CDK1 MYEF2 H4C1 PRPF8 HNRNPD MACROH2A1 RPS8 CTTN ARL14EP SF3A3 ZNF768 SLC16A1 CSE1L RPL11 EXOSC2 MYH10 HNRNPC DYNLL1 BUD23 RPL32 HNRNPH2 CYC1 DKC1 HOXB6 ZNF639 SAFB MORC3 TUBB8 ELAVL1 RBM26 UPF3B EIF4G1 PHKG2 RTRAF SRSF1 DDX46 IGF2BP2 DBN1 SNRPA1 PRKDC PRDX4 RPL18 GATAD2B PDIA5 PA2G4 TMEM165 RBBP6 TRMT112 NCBP1 AMOT MSI1 PCMT1 RPS15A UBXN1 HSPA4L PSMA3 SCO2 RCC2 SENP2 FEN1 RFC2 SFPQ DHX9 KNOP1 EXOSC8 HPRT1 HIPK1 HMGN1 GTF2I TRMT10A HNRNPL POLDIP3 U2SURP SRRT YWHAQ CLNS1A HSPA8 YARS1 ATXN2L DNAJC9 SUGP2 CCDC59 ILF2 STK38L PPIL3 WDR18 HSPA4 PLS3 CHCHD3 HMGA2 LUC7L TIMM50 SAFB2 HSPA9 SCD EXOSC5 BMS1 NOP2 NSRP1 PRRC2C RBM15 TBC1D10B DDX5 TCP1 UBE2I C1orf35 PRPF38B RPL38 GART SF3A1 RAN ELOA VBP1 SUMO2 SNRPB2 EDF1 RBM42 SNRPD3 RP9 FLNA ERH SLC25A21 GSPT2 NASP TP53BP1 RCN2 SNU13 PIAS3 RPL7L1 GPATCH8 SEC61B SNRPE NAP1L1 PURA FUBP3 PEF1 FASN CWC25 SSR1 CAPRIN1 PIN4 MATR3 WDR83 SENP3 OTUD4 PRPF6 SEC16A SNRNP40 SNRPC KLHDC4 MFAP1 ZCCHC12 PKM HMGN4 DNAJB1 IRS4 PSMA5 CACYBP ATP5F1C SRRM2 RPL17 ADAR RALY EIF3H MRPL34 RPL37A SLC25A6 COIL RBM25 CCT2 RPL14 ZHX1 RPL23A ZC3H15 HSPH1 GAPDH SMNDC1 HNRNPA3 MYCBP RAD23A CPSF6 ABCF1 ATXN2 DHCR7 KPNA2 NCBP3 XRCC6 HNRNPH1 ELOB SLC25A3 ALDOA THOC3 RPL5 PIN1 TCEANC2 MTCH2 CCNB1 THYN1 AKAP8L MRTO4 VDAC2 SUPT16H FAR1 NPM3 PTBP3 RPL9 PRDX6 PSMB2 RECQL4 SREK1IP1 PCBP2 RPN1 PPIA TXN PGAM5 CFL1 PRKRA RPS6 TIAL1 DDX39B PDF HOXA5 EIF4ENIF1 RPL22 USP7 PRC1 UBE2S CHD4 LYAR SRP14 HDGFL3 TARDBP TRMT10C TDP2 SRSF3 IPO5 SNRPD2 CCNT1 HNRNPK LARP4 ZMYM2 EEF2 SHPRH SNRPF SF3B1 SLC25A13 STUB1 AHCY PPA1 RPL4 SSB SPTBN1 TCOF1 CNBP H1-10 USP28 GMPS PRDX3 SETX TECR H3-3A ZC3H8 EIF3B MTX2 USP39 SKP1 BLM DDX23 STK38 FBL LMNB1 SPIN1 FSAF1 TAF15 CSTB LARP4B TRA2A CCDC124 MRPL55 PAICS RPL34 ZCCHC8 PELP1 HIGD1A CPSF7 HSF2 UQCRQ SLC25A1 ACIN1 MTDH LSM14A SND1 CRKL GPATCH4 SIMC1 ALYREF SNIP1 IMPDH2 RIOK1 PPP2R2A ICMT TFAM CSNK2A2 IQGAP1 EIF3G DNMT3B LIG3 DAXX CCNT2 RPA2 HSD17B12 NOP58 RPA1 SERF2 PNN PRRC2B RPL30 SORT1 HNRNPAB VCP EIF4B NPM1 ARGLU1 BUB3 RPL10 RBM17 QPCT SUMO1 PCBP1 RPL10A SLX4 UBE3D ZNF706 DDB1 YBX1 COX15 G3BP1 MRPL48 NOC4L FUS PTBP1 TXNDC5 ZBTB2 SRRM1 AP3S1 RBM8A EIF4A1 RSL1D1 UIMC1 CWF19L2 EEF1D SLC25A10 SLF2 TIPRL RPL18A COPA HNRNPA0 BCAS2 CAPZA1 RPL19 SSRP1 MAP7 MTRFR PRRC2A PABPN1 RPS19 SUGT1 SSR4 DPM1 MAT2A RPS13 RPL35 SMU1 PSMC2 XRCC5 CRIPT HSP90AA1 C19orf53 HSPA6 GTF2F1 RPS23 DRG1 SF3B3 EIF3K RBBP7 ACTN4 DNAJB6 KPNB1 G3BP2 FBXW11 RPS2 CAVIN1 SLC25A4 RPL27A CCT5 SUN2 MKRN2 NOL9 KDM1A SRSF11 HSPB1 MAP7D3 MPG SF1 SMC6 NUCLEOLIN RPL13 THRAP3 EXOSC3 HNRNPU RBMX2 HSD17B10 H3C15 PAK1IP1 DCAF7 RUVBL1 PES1 PINX1 MYO1C CWC22 CLTC RPL3 TMEM33 ARK2N PHB1 CAD NONO RPL15 HDAC2 TRIM28 PFN1 ERLIN2 RPS4X C1QBP SNRNP70 HMGB2 HAX1 RNH1 ZNF518B AMFR LSM8 TUBB RPL23 TAF2 EXOSC9 YWHAE CCT4 VDAC1 H1-0 ERCC4 U2AF1 ATP1A1 IARS1 PPP2R1A ILF3 TOE1 RPS18 LARP1 NUDT21 THOC5 DDX17 DDX21 LSM14B PSIP1 PPHLN1 RUVBL2 LSM12 DHX36 PSMD6 MT-CO3 CHD1 MRPL50 TRIM21 DARS1 TDG PPIL4 PIAS2 STRAP PDAP1 MDN1 CPSF3 EIF4E IMMT DNAJA3 PDIA6 ZC3HAV1 SF3B2 SNRNP27 SSBP1 MAP4 SAE1 TOPORS KHDRBS1 PABPC4 TRA2B
